Paper: PMC11336098 (part 3 of 7)
Gene lists read by software from the paper's tables and supplementary files (Rummagene). Names were converted to human gene symbols, whatever the organism studied; row order is not kept.

Column: 41598_2024_70235_MOESM1_ESM.pdf-273-RIC8B
Genes (26): KITLG, MRPL42, POLR2F, POLR3B, POLR3H, RIC8B, RNASEL, RRP7A, RTCB, RTL6, SAMM50, SBF1, SBSPON, SCO2, SCUBE1, SCYL2, SELENOO, SERHL2, SGSM3, SHISA8, SLC16A11, SLC25A17, SLC41A2, SMC1B, SMC5, SMDT1

Column: 41598_2024_70235_MOESM1_ESM.pdf-274-SMDT1
Genes (31): CCDC59, SNU13, SOCS2, SOX10, SPIC, STX3, SULT4A1, SUN2, SYCP3, SYT1, TAB1, TBC1D15, TBC1D22A, TCF20, TCP11L2, TEAD4, TEF, TIMP3, TM4SF19, TMCC3, TMPO, TMPRSS6, TMTC2, TMTC3, TNRC6B, TOB2, TOM1, TOMM22, TPT1, TST, TXN2

Column: 41598_2024_70235_MOESM1_ESM.pdf-275-TRABD
Genes (22): ABCA3, BLTP3B, HSD3B7, TRABD, TRIO, TRMT5, TRMU, TSPAN19, TTC38, TTLL1, TUBGCP6, TXNRD1, TYMP, UBE2N, UPK3A, UTP20, VEZT, XRCC6, YWHAG, ZBED4, ZC3H7B, ZDHHC17

Column: 41598_2024_70235_MOESM1_ESM.pdf-276-ABCA3
Genes (28): ABCA3, ABHD11, ACHE, ACSM3, ACSM4, ACTB, ADAP1, ADCY9, AGFG2, AGO2, AHSP, AIMP2, AKAP5, ALDOA, ALG1, ALKBH4, AMDHD2, AMZ1, ANAPC13, ANKAR, ANKRD61, ANKS3, ANKS4B, ANO10, ANTKMT, AP1S1, GFER, NDUFAB1

Column: 41598_2024_70235_MOESM1_ESM.pdf-277-AP4M1
Genes (27): AP5Z1, APOBR, ARHGEF12, ARL6IP1, ARMC5, ARPC1A, ARPC1B, ASL, ATF7IP2, ATP2A1, ATP5MF, ATXN2L, AUTS2, AXIN1, B3GNT5, BAAT, BAIAP2L1, BAIAP3, BAZ1B, BCKDK, BCL7B, BCL7C, BFAR, BHLHA15, BICDL2, GUSB, PYCARD

Column: 41598_2024_70235_MOESM1_ESM.pdf-278-BOLA2B
Genes (23): BOLA2B, BRAT1, BRI3, BUB3, BUD23, BUD31, CACNA1H, CAPN15, CARHSP1, CASKIN1, CASTOR2, CIITA, CUX1, HAPSTR1, INTS15, METTL26, PRSS22, RNF40, RUSF1, SPACDR, TEDC2, TRAPPC14, UQCC4

Column: 41598_2024_70235_MOESM1_ESM.pdf-279-CASTOR2
Genes (29): CARHSP1, CCDC154, CCDC78, CCL24, CCNF, CCP110, CCR6, CCZ1, CD19, CD33, CDIP1, CDIPT, CDR2, CEP20, CEP43, CEP63, CFAP119, CHCHD2, CHD1, CHP2, CHST12, CIAO3, CLCN7, CLDN15, CLDN4, CLEC16A, CLIP2, INTS15, STUB1

Column: 41598_2024_70235_MOESM1_ESM.pdf-280-CLIP2
Genes (27): CASKIN1, CCP110, CLN3, CNPY4, COG7, COL20A1, COL6A2, COPS6, COQ7, CORO1A, COX19, CPPED1, CPSF4, CRAMP1, CRCP, CREBBP, CREM, CRYM, CTF1, CUX1, CUX2, CYLD, CYP2W1, CYTH3, DNAAF5, HAPSTR1, NCAPG

Column: 41598_2024_70235_MOESM1_ESM.pdf-281-DNAAF8
Genes (28): DAGLB, DCTN5, DCTPP1, DCUN1D3, DDN, DECR2, DEXI, DHX57, DNAAF5, DNAH3, DNAJA3, DNAJC30, DNASE1, DNASE1L2, DOC2A, DTX2, E4F1, EARS2, ECI1, EEF2KMT, EGLN3, EIF2AK1, EIF3B, EIF4H, ELFN1, ELOB, EME2, TUFM

Column: 41598_2024_70235_MOESM1_ESM.pdf-282-EME2
Genes (27): EMP2, ENOX1, EPHB4, ERI2, ERN2, EXOC1, FAHD1, FAM20C, FAM220A, FAM234A, FAM234B, FBRS, FBXL19, FKBP6, FLYWCH2, FOXK1, FSCN1, FUS, FZD9, GALNT7, GCN1, GDPD3, GET4, GFER, GNB2, KDELR2, ZBED8L

Column: 41598_2024_70235_MOESM1_ESM.pdf-283-GGA2
Genes (25): GIGYF1, GLIS2, GLYR1, GNA12, GNB2, GNPTG, GPC2, GPER1, GPR146, GPR161, GPRC5B, GSPT1, GTF2I, GTF2IRD1, GTF2IRD2, GTF3C1, GUCY2C, HAGH, HAGHL, HCFC1R1, HIP1, HIRIP3, HMOX2, PDAP1, SCN2A

Column: 41598_2024_70235_MOESM1_ESM.pdf-284-HCFC1R1
Genes (24): EIF4B, HS3ST2, HS3ST4, HSD3B7, HSPB1, IFT140, IFT22, IGSF6, IL21R, INTS2, IQCE, IQCK, IRS1, ITGAL, ITGAX, ITPRIPL2, JMJD8, JPT2, KAT8, KCNJ12, KCTD13, KCTD5, KCTD7, MAPK8IP3

Column: 41598_2024_70235_MOESM1_ESM.pdf-285-KCTD7
Genes (19): KATNIP, KDM8, KIF19, KIF22, KNOP1, KRTAP10-2, LAMP2, LAT, LCMT1, LDAF1, LGI2, LIMK1, LITAF, LMF1, LMTK2, LRCH4, LRWD1, LUC7L, MARF1

Column: 41598_2024_70235_MOESM1_ESM.pdf-286-LUC7L
Genes (25): ATF7IP2, LUC7L, LYRM1, MAFK, MAOA, MAPK3, MAPK4, MAPK8IP3, MAZ, MBLAC1, MCM7, MCRIP2, MDH2, MEFV, MEIOB, MEPCE, METRN, METTL22, METTL27, METTL9, MGRN1, MICALL2, MIOX, MRTFB, RHOT2

Column: 41598_2024_70235_MOESM1_ESM.pdf-287-MRTFB
Genes (25): ABCC1, METTL26, MLST8, MOSPD3, MPG, MPV17L, MRM2, MRPL28, MRPS34, MRTFB, MSRB1, MTHFS, MUC12, MUC17, MVP, MYL11, NAA60, NAGPA, NCF1, NDE1, NDRG3, NDUFAB1, NDUFB10, NFATC2IP, NME3

Column: 41598_2024_70235_MOESM1_ESM.pdf-295-NUBP2
Genes (27): NUBP2, NUDT1, NUDT16L1, NUPR1, NUPR2, NXPE3, NYAP1, OBP2B, ORAI2, ORAI3, OTOG, PALB2, PAM16, PAPOLB, PAQR4, PARVA, PCOLCE, PDIA2, PDILT, PDPK1, PDXDC1, PDZD9, PEX3, PGAP6, PGP, PLA2G10, PPL

Column: 41598_2024_70235_MOESM1_ESM.pdf-296-PHKG1
Genes (27): PHKG2, PHLDB2, PIGQ, PKD1, PKMYT1, PMM2, PMS2, POLR3E, POP7, POR, PPL, PPP1R35, PPP4C, PRM3, PRR14, PRSS36, PRSS53, PRSS8, PSMG3, PSPH, PTCD1, PTGR3, PTX4, PVRIG, RAB11FIP3, RSPH10B, UQCRC2

Column: 41598_2024_70235_MOESM1_ESM.pdf-297-RAB26
Genes (24): ARHGAP17, MRPL28, RAB26, RAB40C, RABEP2, RABGEF1, RAC1, RADIL, RALGDS, RASA4, RASGRF2, RBAK, RBBP6, RCC1L, RELL1, REXO5, RFC2, RGL1, RGS11, RHBDF1, RHBDL1, RHOT2, RPL3L, RSL1D1

Column: 41598_2024_70235_MOESM1_ESM.pdf-298-RMI2
Genes (28): MRPS17, MST1R, P3H4, POLR2J, POLR3E, POLR3K, PSPH, RMI2, RNF151, RNF216, RNF40, RNPS1, ROGDI, RPS15A, RPS2, RPUSD1, RRN3, RS1, RUSF1, S1PR2, SAP25, SBDS, SBK1, SCNN1A, SCNN1B, SCNN1G, SDK1, SETD1A

Column: 41598_2024_70235_MOESM1_ESM.pdf-299-SETD1A
Genes (20): SETD1A, SGF29, SH2B1, SH2B2, SHC4, SLC34A1, SLC41A3, SLC9A3, SLX1A, SLX4, SMG1, SMIM10L2B, SMURF1, SNN, SNX29, SNX8, SOCS1, SPATA31D1, SPNS1, SPSB3

Column: 41598_2024_70235_MOESM1_ESM.pdf-300-SPSB3
Genes (17): EARS2, SRCAP, SRRM2, SRRT, SSC4D, STX1A, STX1B, STX4, SULT1A1, SULT1C4, SUMF2, SUN1, TAF6, TAOK2, TMEM120A, TMEM184A, TSC22D4

Column: 41598_2024_70235_MOESM1_ESM.pdf-301-TBC1D10B
Genes (28): CCT6A, LDAF1, NUDT16L1, STING1, TBC1D10B, TBC1D24, TBL2, TBL3, TBX6, TDRP, TECPR1, TELO2, TEX13C, TFAP4, TFB2M, TFR2, TGFB1I1, THOC6, THUMPD1, TIGD1, TIGD7, TMC7, TMEM167A, TMEM186, TMEM219, TMEM238, TMEM248, TMEM265

Column: 41598_2024_70235_MOESM1_ESM.pdf-302-TMEM265
Genes (13): TMEM265, TMEM44, TNFRSF17, TNRC18, TNRC6A, TPST1, TRAF5, TRAF7, TRAP1, TRIM56, TRIO, TRIP6, TRRAP

Column: 41598_2024_70235_MOESM1_ESM.pdf-303-TRRAP
Genes (28): ATP6V0C, ERCC4, TRRAP, TSC2, TSPYL2, TSR3, TTC5, TTYH3, TUSC2, TXNDC11, TYW1, UBALD1, UBE2I, UBFD1, UBN1, UFSP1, USP31, USP42, USP7, VASN, VGF, VKORC1, VPS35L, VWA3A, WDR24, WDR90, WFIKKN1, XPO6

Column: 41598_2024_70235_MOESM1_ESM.pdf-304-XPO6
Genes (28): XYLT1, YPEL3, ZCWPW1, ZDBF2, ZDHHC4, ZFAND2A, ZG16B, ZKSCAN1, ZKSCAN2, ZKSCAN5, ZNF174, ZNF184, ZNF200, ZNF205, ZNF213, ZNF263, ZNF300, ZNF316, ZNF598, ZNF629, ZNF646, ZNF655, ZNF688, ZNF689, ZNF713, ZNF75A, ZNF764, ZNF768

Column: 41598_2024_70235_MOESM1_ESM.pdf-305-ZNF771
Genes (28): ZNF12, ZNF146, ZNF200, ZNF205, ZNF213, ZNF3, ZNF316, ZNF34, ZNF366, ZNF394, ZNF48, ZNF484, ZNF597, ZNF598, ZNF629, ZNF646, ZNF655, ZNF668, ZNF689, ZNF75A, ZNF764, ZNF771, ZNF785, ZNF789, ZNF853, ZNHIT1, ZSCAN21, ZSCAN32

Column: 41598_2024_70235_MOESM1_ESM.pdf-306-ZSCAN12
Genes (22): ABCG1, ACP4, ADAMTS13, ADAMTS5, AGPAT3, AIRE, ANGPT2, APP, ATP5F1A, ATP5PF, AZIN2, B3GALT5, B3GNT5, BACE2, BACH1, BRWD1, BTG3, HLCS, PRMT2, ZSCAN12, ZSCAN25, ZSCAN32

Column: 41598_2024_70235_MOESM1_ESM.pdf-307-BTG3
Genes (24): BTG3, C2CD2, CADM2, CBR1, CBR3, CBS, CFAP298, CFAP410, CGGBP1, CHMP2B, CLDN17, COL18A1, COL6A1, COL6A2, CPSF1, CRYZL1, CSTB, CXADR, CYP4F3, CYP8B1, CYYR1, DIP2A, GATD3, MT-CYB

Column: 41598_2024_70235_MOESM1_ESM.pdf-308-DNAJC28
Genes (27): BRD4, C21orf91, DNAJC28, DONSON, DOP1B, DYRK1A, EEF2, EPHA3, ERG, ETS2, FTCD, GABPA, GART, GBE1, GET1, GNRHR, HLCS, HMGN1, HSF2BP, HSPA13, HUNK, ICOSLG, IFNGR2, RIPPLY3, SLC37A4, SLX9, VPS26C

Column: 41598_2024_70235_MOESM1_ESM.pdf-309-IL10RB
Genes (26): ABCC1, IFNAR2, IFNGR2, IL10RB, ITSN1, JAM2, KCNE2, KCNJ15, KRTAP24-1, KXD1, LCA5L, LMO7, LRRC8A, LSS, LTN1, MAST1, MCM3, MIA2, MIS18A, MORC3, MRAP, MRPS6, MX1, NCAM2, NDUFV3, NOTCH2

Column: 41598_2024_70235_MOESM1_ESM.pdf-313-MSTRG_11116_11_1
Genes (18): NRIP1, NUP54, PAXBP1, PCNT, PDXK, PFKL, PHF14, PIGP, PKNOX1, PLPPR5, POFUT2, POU1F1, PRDM15, PRELID2, PRMT2, PTTG1, PWP2, RAB11FIP3

Column: 41598_2024_70235_MOESM1_ESM.pdf-314-RAB11FIP3
Genes (23): MRPL39, RASGRF1, RASGRF2, RBM11, RCAN1, RGL1, ROBO1, ROBO2, RRP1, RRP1B, RUNX1, RWDD2B, SAMSN1, SCAF4, SETD4, SH3BGR, SIK1, SIM2, SLC19A1, SLC5A3, SMIM11, SOD1, SON

Column: 41598_2024_70235_MOESM1_ESM.pdf-315-SON
Genes (18): SON, STMND1, SUMO3, SYNJ1, TFF2, THAP4, TIAM1, TMEM50B, TMPRSS2, TRAPPC10, TRPM2, TTC3, U2AF1, URB1, USP16, USP25, VGLL3, VPS26C

Column: 41598_2024_70235_MOESM1_ESM.pdf-316-VPS26C
Genes (30): ACSL1, ADAM9, ADAMTS17, ADGRA2, AGA, AGO1, ANGPT2, ANK1, ANKRD37, AP3M2, ARHGEF10, ASAH1, ASB5, ASH2L, ASPG, B3GNT5, BAG4, CHRNA6, CHRNB3, EIF4EBP1, GET1, GOT1L1, NAT1, SLC25A4, WDR4, XKR6, YBEY, YWHAZ, ZBTB21, ZNF654

Column: 41598_2024_70235_MOESM1_ESM.pdf-317-BCKDHA
Genes (29): BRF2, CARF, CDH26, CDKN2AIP, CENPU, CFAP96, CFAP97, CLDN23, CLDN24, CLN8, CNOT7, CSGALNACT1, CSMD1, CYP4V2, DCTD, DCTN6, DDHD2, DUSP26, ENPP6, ERI1, ERLIN2, FAM149A, FAT1, FGF20, FGFR1, FNTA, POLB, SLC7A2, TACC3

Column: 41598_2024_70235_MOESM1_ESM.pdf-318-FRG1
Genes (28): GOLGA7, GPAT4, GPM6A, GPR39, GSR, GTF2E2, GTSF1, HGSNAT, HOOK3, IKBKB, ILKAP, ING2, INTS10, IQCK, IRF2, KAT6A, KBTBD11, KIF16B, LEPROTL1, LETM2, LONRF1, LRP4, LSM1, MACF1, MAK16, MBOAT4, MCPH1, POFUT3

Column: 41598_2024_70235_MOESM1_ESM.pdf-323-POU5F1
Genes (27): DLC1, GINS4, POLB, POMK, PPP1R3B, PRAG1, PRIMPOL, PSD3, PTH1R, PTPN21, PURG, RAB11FIP1, RALGDS, RASSF3, RNF170, RPAP3, RWDD4, SARAF, SFRP1, SH2D2A, SH2D4A, SIRPA, SLC20A2, SLC35F5, SMIM19, SNX25, SORBS2

Column: 41598_2024_70235_MOESM1_ESM.pdf-324-SORBS2
Genes (24): PLAT, SCART1, SORBS2, SPCS3, STAR, STMND1, STOX2, TACC1, TCIM, TDRP, TENM3, TEX15, THAP1, TLR3, TM2D2, TNKS, TRAPPC11, TRIML1, TTI2, TUSC3, UBXN8, UFSP2, UNC5D, USP6NL

Column: 41598_2024_70235_MOESM1_ESM.pdf-325-USP6NL
Genes (28): ABCA1, ABCA2, ABITRAM, ABL1, ACTL7A, ACTL7B, ADAMTS13, ADAMTS17, ADGRD2, AIF1L, AJM1, AK1, AKAP5, AKNA, MAMDC4, NSD2, PALM2AKAP2, VDAC3, VEGFC, VPS37A, WRN, WWC2, ZDHHC2, ZFP42, ZNF596, ZNF703, ZNF705A, ZWILCH

Column: 41598_2024_70235_MOESM1_ESM.pdf-326-ALG2
Genes (26): ALG2, ANAPC2, ANGPTL2, ANKS6, ANP32B, ARHGEF39, ARPC5L, ARRDC1, ASB6, ASTN2, ATL2, BAAT, BACE1, BBLN, BRD3, BRD3OS, BSPRY, C8G, CA9, CACFD1, CACNA1B, HSPA5, NPR2, PIERCE1, PRG4, SPOUT1

Column: 41598_2024_70235_MOESM1_ESM.pdf-327-CA9
Genes (23): CAMSAP1, CCDC107, CCDC180, CCDC183, CCDC187, CCIN, CCL22, CD72, CDC26, CDK5RAP2, CDK9, CEACAM19, CEL, CERCAM, CFAP157, CIZ1, CLCA1, CLTA, HCCS, PPP3R2, SPATA31G1, SPOUT1, UGCG

Column: 41598_2024_70235_MOESM1_ESM.pdf-328-CNTRL
Genes (29): C5, C8G, CNTRL, COL15A1, COL27A1, COQ4, CORO2A, CRAT, CRB2, CREB3, CTNNAL1, CUTA, CUTC, DAB2IP, DCAF10, DCX, DDX31, DENND1A, DIPK1B, DNAJB5, DNAJC25, DNLZ, DOLK, DOLPP1, DPH7, DPM2, DYNC2I2, POLE3, SLC31A2

Column: 41598_2024_70235_MOESM1_ESM.pdf-329-POLE3
Genes (24): ATOSB, CIMIP2A, CYRIA, DIPK1B, DNM1, DPP7, DYNC2I2, ECPAS, EDF1, EGFL7, EGLN1, EHMT1, EIF1, ELP1, ENTPD8, EPB41L4B, ERP44, EXD3, EXOSC2, FANCG, FBXO10, FBXW2, FBXW5, NIBAN2

Column: 41598_2024_70235_MOESM1_ESM.pdf-330-FBXW5
Genes (23): FIBCD1, FKBP15, FKTN, FNBP1, FPGS, FRMPD1, FRRS1L, FSD1L, FUBP3, FUT7, GABBR2, GALNT12, GAPVD1, GARNL3, GBA2, GBGT1, GGTA1, GLIPR2, GNE, GNG10, GOLGA1, GOLGA2, RALGDS

Column: 41598_2024_70235_MOESM1_ESM.pdf-331-GOLGA2
Genes (28): AK1, ECPAS, EIF5B, GOLGA2, GPR21, GPSM1, GRHPR, GSN, HCCS, HINT2, HMCN2, HRCT1, HS2ST1, HSDL2, HSPA5, IER5L, INPP5E, INVS, IRAK2, KCNT1, KCTD7, KIAA1958, KLF4, KLHL38, KYAT1, MTIF2, NCKAP1, SLC2A6

Column: 41598_2024_70235_MOESM1_ESM.pdf-332-EVC2
Genes (31): IGF2R, LCN15, LCN2, LCN6, LCNL1, LHX3, LMX1B, LRRC26, LY6H, MAN1B1, MAP6, MAPKAP1, MASP1, MAVS, MCF2L2, MED22, MED27, MEGF9, MELK, MIDN, MIGA2, MPIG6B, MRPS2, MRRF, MSMP, MUC1, NACC2, NAIF1, NCBP1, NCS1, PMPCA

Column: 41598_2024_70235_MOESM1_ESM.pdf-338-O13C7
Genes (18): OAS1, ODF2, OLFML2A, OR2S2, PAFAH1B1, PAPPA, PAXX, PBX3, PCNP, PDCL, PEX3, PGAP4, PHF19, PHF24, PHYHD1, PICK1, PTGES2, PTGS1

Column: 41598_2024_70235_MOESM1_ESM.pdf-339-PIEZ1
Genes (25): AGPAT2, PIGO, PKN3, PLPP7, PNPLA7, POMT1, PPIA, PPP1R26, PPP6C, PRPF4, PRRC2B, PRRX2, PSMD5, PTBP3, PTGIS, PTPA, PTPN3, QPCT, QSOX2, RAB14, RABEPK, RABGAP1, RABL6, RALGDS, RALGPS1

Column: 41598_2024_70235_MOESM1_ESM.pdf-340-RBGP1
Genes (25): AHCY, CPLANE2, MRPS17, MRPS2, MRRF, POLR1E, RBM18, RC3H2, RECK, RGS3, RIMS3, RNF20, RNF208, RNF38, RPL12, RPL35, RPL7A, RTKN, RUSC2, RXRA, RXRG, SARDH, SLC25A51, SLC27A4, SPACA9

Column: 41598_2024_70235_MOESM1_ESM.pdf-341-SCAI
Genes (25): MAPKAP1, MTCL2, NANS, SCAI, SDC2, SEC16A, SH3GLB2, SHB, SIT1, SLC1A2, SLC25A25, SLC27A4, SLC2A8, SLC31A1, SLC31A2, SLC44A1, SMC2, SNAPC4, SNX30, SOHLH1, SPAAR, SPAG8, SPATC1, SPOUT1, ST6GALNAC4

Column: 41598_2024_70235_MOESM1_ESM.pdf-342-SPTAN1
Genes (26): CSTA, DRC5, SPTAN1, SRCIN1, SSNA1, STOM, STOML2, STPG3, STRBP, STUM, STX17, STXBP1, SURF1, SURF2, SURF4, SURF6, SUSD1, SVEP1, SWI5, TBC1D1, TBC1D13, TBC1D2, TDRD7, TMEFF1, TNC, TUBB2B

Column: 41598_2024_70235_MOESM1_ESM.pdf-343-SINHCAF
Genes (25): ACAA1, C9orf78, GTF3C5, LHFPL7, TESK1, TEX10, TGFBR1, TIRAP, TLN1, TLR4, TLR7, TMEM141, TMEM167A, TMEM200A, TMEM203, TMEM210, TMEM245, TMEM88, TMOD1, TNC, TOMM5, TOR1A, TOR1B, TOR2A, TRMT10B

Column: 41598_2024_70235_MOESM1_ESM.pdf-344-TOR4A
Genes (17): TPM2, TPM3, TPRN, TRAF1, TRAF2, TRIM14, TRIM32, TRMO, TRUB2, TSC1, TSTD2, TTF1, UCK1, UGCG, UNC13B, URM1, USP20

Column: 41598_2024_70235_MOESM1_ESM.pdf-345-VAMP3
Genes (24): ATP6V1G1, VAMP3, VMAC, WDR31, WDR5, XPA, ZBTB34, ZBTB43, ZBTB5, ZBTB6, ZCCHC7, ZDHHC12, ZER1, ZFHX4, ZMYND19, ZNF189, ZNF276, ZNF385D, ZNF436, ZNF462, ZNF483, ZNF618, ZNF629, ZNF79

Column: 41598_2024_70235_MOESM1_ESM.pdf-346-ZPBP
Genes (19): AAGAB, ABHD12B, ABHD17C, ABHD2, ABHD4, ACIN1, ACSBG1, ADAM10, ADPGK, AEN, AJUBA, AKAP13, AKAP6, ALDH1A2, ALPK3, CHRM5, CHRNA3, CHRNB4, MAPDA

Column: 41598_2024_70235_MOESM1_ESM.pdf-347-ALPK3
Genes (29): ANG, ANKH, ANKRD22, ANKRD36C, ANP32A, ANPEP, ANXA2, AP1G2, AP3B2, AP3S2, AP4E1, AP4S1, APBA2, APEX1, APH1B, AQR, ARF6, ARHGAP5, ARHGEF40, ARID3B, ARIH1, ARNT2, ARPIN, ARRDC4, ASB7, ATL1, ATP10A, PRMT5, ZFYVE19

Column: 41598_2024_70235_MOESM1_ESM.pdf-348-ATP10A
Genes (31): ADAMTS17, ADAMTS7, AVEN, B3GNT5, BAAT, BAHD1, BAZ1A, BBS4, BCL2L2, BEND3, BLM, BLOC1S6, BMF, BNIP2, BRMS1L, BTBD1, BUB1B, C2CD4A, C2CD4B, CA12, CACNG5, CAPN3, CATSPER2, CCDC150, CCDC32, CCL22, CDIN1, CTSH, DMAC2L, GOLM2, HOATZ

Column: 41598_2024_70235_MOESM1_ESM.pdf-349-CCNB2
Genes (23): CCNDBP1, CCPG1, CCR4, CD276, CD300LB, CDAN1, CDH24, CDKL1, CELF6, CEMIP, CEP152, CERS3, CFAP58, CFL2, CGNL1, CHAC1, CHD2, CHD8, CHMP4A, CHST14, CHSY1, CIAO2A, NDUFAF1

Column: 41598_2024_70235_MOESM1_ESM.pdf-350-CIAO2A
Genes (25): C15orf40, CDKN1A, CFL2, CIB1, CIB2, CIDEB, CILP, CLCN5, CLEC14A, CLK3, CLN6, CLPX, CMTM5, COCH, COMMD4, COPS2, COX5A, CPEB1, CPPED1, CRHR2, CRTC3, CYP11A1, CYP19A1, NR2F2, PPCDC

Column: 41598_2024_70235_MOESM1_ESM.pdf-351-CSK
Genes (27): CATSPER2, CSN2, CSNK1G1, CTDSP1, CTDSPL2, CTSV, CWF19L1, CYB5R5, CYFIP1, DAD1, DAGLA, DAPK3, DCAF11, DENND4A, DET1, DHRS1, DHRS4, DIS3L, DISP2, DLL4, DMXL2, DNAJA4, DNAJC17, DPH6, POLE2, POLG, SORD

Column: 41598_2024_70235_MOESM1_ESM.pdf-352-DPP8
Genes (24): ATOSA, DPP8, DTD2, DTWD1, DUOX1, EAPP, EEF1AKMT2, EFL1, EFS, EGLN3, EHD4, EID1, EIF2AK4, EIF3J, ELL3, EMC4, EMC7, EMC9, ENTREP2, ETAA1, ETFA, EXD1, FAM81A, TSLIG3B

Column: 41598_2024_70235_MOESM1_ESM.pdf-353-FAM219B
Genes (27): FAM219B, FAM228A, FAN1, FANCI, FANCM, FBN1, FBXO22, FCGR3B, FEM1B, FES, FKBP3, FMN1, FOXA1, FOXO3, FRMD5, FRMD6, FSD2, FURIN, G2E3, GABPB1, GALK2, GALNT7, GANC, GAPDH, GATC, GATM, MTFMT

Column: 41598_2024_70235_MOESM1_ESM.pdf-354-GBRA5
Genes (21): GCHFR, GCNT3, GDPGP1, GLCE, GLDN, GMPR2, GNB5, GPR176, GPR33, GTF2A2, GTF2H2, GTF3C2, HACD3, HAPLN3, HAUS2, HAUS4, HEATR5A, HECTD1, POLR2M, TUBGCP4, TUBGCP5

Column: 41598_2024_70235_MOESM1_ESM.pdf-355-HECTD1
Genes (17): EIF5B, HAPLN3, HERC1, HERC2, HEXA, HIGD1A, HMG20A, HNRNPC, HOMER2, HOMEZ, HYKK, HYPK, ICE2, IDH3A, IGDCC4, ONECUT1, TCF12

Column: 41598_2024_70235_MOESM1_ESM.pdf-356-IGDCC4
Genes (28): CKMT1A, DNAAF2, IGF1, IGF1R, IL16, IMP3, INAFM2, INO80, INTS10, INTS14, IPO4, IQGAP1, IREB2, ISCA2, ISG20, ITGAX, ITPKA, JMJD7, KHNYN, KIF23, KIF7, KLHDC1, KLHDC2, KLHL25, KLHL28, KNL1, NFKBIA, PRKD1

Column: 41598_2024_70235_MOESM1_ESM.pdf-357-LACTB
Genes (25): CD2BP2, CIROP, LACTB, LAMP2, LARP1B, LARP6, LCMT2, LCTL, LEO1, LIMD2, LINS1, LIPC, LRR1, LRRC28, LRRC30, LRRC49, LRRC57, LRRK1, LTK, LYSMD4, MAGEL2, MAK, MAN2A2, MAN2C1, MIS18BP1

Column: 41598_2024_70235_MOESM1_ESM.pdf-358-MAN2A2
Genes (23): HDDC3, MAN2C1, MAP1A, MAP2K5, MAP4K5, MAPK6, MAPKBP1, MASP1, MBIP, MCEE, MCTP2, MEF2A, MEIS2, MESD, MESP1, MESP2, METTL17, METTL3, MEX3B, MFAP1, MFGE8, MGA, MGAT4A

Column: 41598_2024_70235_MOESM1_ESM.pdf-359-MDP1
Genes (23): DENND4A, MAP2K1, MAPK6, MINAR1, MINDY2, MINDY3, MIPOL1, MNS1, MORF4L1, MPHOSPH10, MPI, MRPL52, MTMR10, MYEF2, MYG1, MYH7, MYO1E, MYO5A, MYO5C, MYO9A, MYZAP, OIP5, PRORP

Column: 41598_2024_70235_MOESM1_ESM.pdf-360-MYZAP
Genes (19): MYZAP, NDN, NDRG2, NDUFAF1, NEDD4, NEDD8, NEIL1, NEMF, NEO1, NGDN, NGRN, NID2, NIN, NIPA1, NIPA2, NOP10, NOP9, SLC24A1, SLC24A5

Column: 41598_2024_70235_MOESM1_ESM.pdf-371-PLA2G4B
Genes (29): PABPN1, PARP16, PARP2, PARP6, PATL2, PAX9, PCK2, PCSK6, PDIA3, PEAK1, PEX11A, PEX3, PIAS1, PIGB, PIGBOS1, PIP4P1, PLEKHO2, PLIN1, PLOD2, PML, PMM1, PNN, PNP, POLG, POLR2D, POMK, POU3F2, POU3F3, RABGGTA

Column: 41598_2024_70235_MOESM1_ESM.pdf-372-PPCDC
Genes (24): PPIB, PPIP5K1, PPP1R14D, PPP1R3D, PPP1R3E, PPP2R3C, PRDM7, PRKD1, PRORP, PRPF39, PRTG, PSIP1, PSMA4, PSMB5, PSME1, PSME2, PTH1R, PUS7L, PYGL, PYGO1, RAB2B, RAB8B, RABGGTA, RAD51

Column: 41598_2024_70235_MOESM1_ESM.pdf-373-RAD51
Genes (21): ARHGAP11A, ARHGAP5, MRPL46, RAB11A, RAD51, RALGAPA1, RAMAC, RASGRP1, RBFOX1, RBM23, RBPMS2, RCCD1, RCN2, REC8, REM2, RFX7, RGMA, RHOV, RIDA, RPL4, RPLP1

Column: 41598_2024_70235_MOESM1_ESM.pdf-374-RM52
Genes (26): MRPS11, POLR2F, RMDN3, RNASE4, RNF111, RNF212B, RNF31, RORA, RPAP1, RPGRIP1, RPP25, RPS15, RPS17, RPS27L, RPUSD2, RTF1, RTRAF, RYR3, SACS, SALL2, SAMD12, SLC12A3, SLC12A6, SLC22A7, SLC28A1, SNRPN

Column: 41598_2024_70235_MOESM1_ESM.pdf-375-SAV1
Genes (23): SAV1, SAXO2, SCG5, SDR39U1, SEC11A, SECISBP2L, SELENOS, SEMA4B, SEMA6D, SEMA7A, SENP8, SH2D7, SHC4, SHF, SIN3A, SKIDA1, SKOR1, SLC17A3, SLC22A17, SLC24A1, SLC51B, SLC7A8, SLTM

Column: 41598_2024_70235_MOESM1_ESM.pdf-376-SLU7
Genes (25): AFG2B, SART1, SLCO3A1, SMAD3, SNAPC5, SNRPA1, SNUPN, SNX1, SNX25, SNX33, SNX6, SOS2, SPG11, SPG21, SPPL2A, SPRED1, SPTBN5, SPTSSA, SQOR, SRP14, SRP54, SSR1, ST6GAL1, STARD5, SUPT16H

Column: 41598_2024_70235_MOESM1_ESM.pdf-377-STARD13
Genes (19): GTF2A2, STARD9, STOML1, STRA6, STRC, STRN3, SYNM, TBC1D2B, TCF12, TEP1, THBS1, THSD4, THTPA, TICRR, TINF2, TIPIN, TJP1, TLE2, TLE3

Column: 41598_2024_70235_MOESM1_ESM.pdf-378-TLN2
Genes (18): LDAF1, TLN2, TM2D3, TM6SF1, TM9SF1, TMED3, TMEM176A, TMEM183A, TMEM266, TMEM62, TMEM87A, TMOD2, TMOD3, TMX1, TNRC18, TOX4, TP53BP1, TPM1

Column: 41598_2024_70235_MOESM1_ESM.pdf-379-TPPP2
Genes (23): LCMT2, THBS1, TRAPPC6B, TRIM9, TRIP4, TRPM1, TRPM7, TSSK4, TTBK2, TTC23, TTC5, TUBAL3, TUBGCP5, TYRO3, UACA, UBE2E1, UBE2Q2, UBE3A, UBL7, UBR1, ULK3, UNC45A, USP3

Column: 41598_2024_70235_MOESM1_ESM.pdf-380-USP3
Genes (25): SKIC8, TUT4, USP3, USP31, VCPKMT, VPS13C, VPS18, VPS33B, VPS39, VPS50, WDR72, WDR73, WDR76, WDR93, WHAMM, ZC3H8, ZFAND6, ZFHX2, ZFYVE19, ZKSCAN2, ZKSCAN8, ZNF106, ZNF219, ZNF609, ZNF710

Column: 41598_2024_70235_MOESM1_ESM.pdf-381-ZNF106
Genes (21): AARS1, ACSF3, ADAMTS17, ADAMTS18, ADAT1, ADCY7, ADGRG1, AKTIP, GOT2, GPT2, SLC30A4, TJP1, ZNF219, ZNF280D, ZNF385B, ZNF609, ZNF691, ZNF770, ZSCAN2, ZSCAN29, ZWILCH

Column: 41598_2024_70235_MOESM1_ESM.pdf-382-GPT2
Genes (27): ADAMTS18, AMFR, ANKRD11, ANKS1B, AP1G1, APRT, ATMIN, ATN1, ATP2C2, ATXN1L, B3GNT9, BANP, BBS2, BCAR1, BCO1, BRD7, CA7, CACNA1H, CALB2, CARMIL2, CBFB, CDH11, CDH13, CDH3, CDH8, GPT2, PRMT7

Column: 41598_2024_70235_MOESM1_ESM.pdf-383-CBFB
Genes (24): CBR4, CCDC102A, CCL17, CCL22, CD200R1, CDH1, CDK10, CDT1, CDYL2, CENPN, CENPT, CES1, CES2, CFAP20, CFDP1, CHD9, CHMP1A, CHTF8, CIAO2B, CKLF, CLPTM1, CMC2, CMIP, CMTM4

Column: 41598_2024_70235_MOESM1_ESM.pdf-384-CMTM4
Genes (25): CAPNS2, CIAPIN1, CMTR2, CNOT1, COG4, COG8, COQ9, COTL1, COX4I1, CPNE2, CRISPLD2, CSNK2A2, CTCF, CTRL, CTU2, CYB5B, CYBA, CYLD, DBNDD1, DDX19A, DDX19B, DNAAF1, DYNC1LI2, MLYCD, NUDT21

Column: 41598_2024_70235_MOESM1_ESM.pdf-385-DDX19B
Genes (23): CES1, CES3, DDX19B, DDX28, DEF8, DHX38, DNAJA2, DOK4, DPEP2NB, DPEP3, DRC4, DUS2, DYNLRB2, E2F4, EDC4, ELMO3, EMC8, ENKD1, ERCC6L2, ESRP2, EXOC3L1, HSD11B2, PABPN1L

Column: 41598_2024_70235_MOESM1_ESM.pdf-386-EXOC3L1
Genes (29): DRC4, EXOC3L1, F11R, FA2H, FANCA, FANCC, FBXL8, FCSK, FHOD1, FOXF1, FOXL1, FTO, GABARAPL2, GALNS, GALT, GAN, GATA4, GCSH, GFOD2, GLCE, GLG1, GPT2, GSE1, H2BC21, HAS3, HEATR3, HERPUD1, PSME3IP1, ZFPM1

Column: 41598_2024_70235_MOESM1_ESM.pdf-387-HP
Genes (21): HSBP1, HSDL1, HSF4, HYDIN, IL34, IRX3, IRX5, IRX6, IST1, KARS1, KATNB1, KBTBD11, KIAA0513, KIFC3, KLHDC4, KLHL36, LDHD, LONP2, MAF, MATCAP1, TK2

Column: 41598_2024_70235_MOESM1_ESM.pdf-388-MAF
Genes (20): ABCC12, MBTPS1, MEAK7, MLYCD, MON1B, MPHOSPH6, MT1A, MT2A, MT3, MTERF1, MTHFSD, MTSS2, MVD, MYLK3, N4BP1, NCKAP1, NDRG4, NECAB2, NETO2, NFAT5

Column: 41598_2024_70235_MOESM1_ESM.pdf-393-PEX3
Genes (23): DHX38, PEX3, PHAF1, PHKB, PIEZO1, PLEKHA6, POLR2C, POLR2L, PRPF6, PSKH1, PSMB10, PSMD7, RANBP10, RFWD3, RIPOR1, RNF166, RPGRIP1L, RPL13, RPL36, RPL9, RRAD, RSPRY1, SLC12A3

Column: 41598_2024_70235_MOESM1_ESM.pdf-394-S12A4
Genes (26): SALL1, SETD6, SF3B3, SHCBP1, SIAH1, SLC23A1, SLC6A2, SLC7A1, SLC7A6, SLC7A6OS, SLC9A5, SLK, SMARCC2, SNAI3, SNTB2, SNX20, SPATA2L, SPATA33, SPG7, SPIRE1, ST3GAL2, SUN1, SYK, TAF1C, TCF25, TUBB3

Column: 41598_2024_70235_MOESM1_ESM.pdf-395-TERF2IP
Genes (26): MEAK7, TERF2, THAP11, THAP4, TIGD1, TIMP1, TMCC3, TMED6, TMED8, TMEM170A, TMEM231, TNFRSF9, TPPP3, TRADD, TRAPPC2L, TRPC5, TSNAXIP1, TTLL7, TUBB3, TXNL4B, USB1, USP10, USP13, USP6NL, UTP4, VAC14

Column: 41598_2024_70235_MOESM1_ESM.pdf-396-VAC14
Genes (26): CX3CL1, VAT1L, VPS35, VPS4A, WDR59, WWOX, WWP2, ZBTB10, ZBTB34, ZBTB38, ZC3H18, ZCCHC14, ZDHHC1, ZDHHC7, ZFHX3, ZFHX4, ZFP1, ZFP90, ZFPM1, ZFYVE26, ZNF19, ZNF276, ZNF319, ZNF423, ZNF469, ZNF821

Column: 41598_2024_70235_MOESM1_ESM.pdf-397-ZNF19
Genes (29): ANKRD45, ARFGEF1, ARMC1, ASPH, B3GALNT1, BCAT1, CA13, CA2, CA8, CHCHD7, CHD7, CHMP4C, COPS5, CPEB2, CPNE3, CRISPLD1, CSPP1, CYP7A1, PALM2AKAP2, RBIS, SPATA31G1, ZNF19, ZNF23, ZNF319, ZNF444, ZNF484, ZNF821, ZNF850, ZNRF1

Column: 41598_2024_70235_MOESM1_ESM.pdf-398-CSPP1
Genes (28): ADHFE1, BPNT2, CSPP1, DCT, E2F5, ELOC, EYA1, F11, FABP4, FABP5, FBXO16, GALNT7, GGH, HEY1, HNF4G, HOATZ, IL7, IMPA1, LACTB2, LRRCC1, LY96, LYN, MMP16, MOS, MT-CYB, MTFR1, MYBL1, NCOA2

Column: 41598_2024_70235_MOESM1_ESM.pdf-402-PAG1
Genes (28): MRPS28, PAG1, PCMTD1, PDE7A, PENK, PEX2, PI15, PIK3CA, PKIA, PLAG1, PRDM14, PRDM2, PREX2, PXDNL, RAB2A, RALGDS, RALYL, RB1CC1, RBIS, RDH10, RMI1, RPS20, RRS1, SBSPON, SDCBP, SDR16C5, SGCG, SGK3

Column: 41598_2024_70235_MOESM1_ESM.pdf-403-SGK3
Genes (22): ATP6V1H, SGK3, SNTG1, SNX16, ST18, STAG1, STAU2, SULF1, TAF1L, TCEA1, TERF1, TGS1, TIGD1, TMEM70, TOX, TPD52, TRAM1, TTPA, UBE2W, UBXN2B, WDR1, WWP1

Column: 41598_2024_70235_MOESM1_ESM.pdf-404-XKR4
Genes (24): ABTB2, ACCS, ACP2, ACTN3, ADAMTS17, AGBL2, AHNAK, AIP, ALDH3B2, ALKBH3, AMBRA1, ANKRD13D, ANO1, ANO9, AP2A2, CHRM4, SLC3A2, XKR9, YTHDF3, ZBTB10, ZFAND1, ZFHX4, ZNF383, ZNF704

Column: 41598_2024_70235_MOESM1_ESM.pdf-405-AP2A2
Genes (29): AP5B1, API5, APLNR, ARFGAP2, ARHGAP1, ARL2, ASCL2, ASPH, ASRGL1, ATG13, ATG2A, ATL3, ATP6V0A1, B3GAT3, B4GALNT4, B4GAT1, BAD, BANF1, BBS1, BEND3, BEST1, BET1, BET1L, BRMS1, BRSK1, BRSK2, BSCL2, CDC42EP2, GRK2

Column: 41598_2024_70235_MOESM1_ESM.pdf-406-BTBD18
Genes (26): BTBD18, C1QTNF4, CACNG4, CAPN1, CAPRIN1, CARNS1, CAT, CCDC85B, CCDC86, CCDC87, CCS, CD151, CD248, CD44, CD5, CD59, CD6, CD81, CD82, CDC42BPG, CSTPP1, CTSD, CTSF, CTSW, MS4A1, ZFTA

Column: 41598_2024_70235_MOESM1_ESM.pdf-407-CDCA5
Genes (24): CDCA5, CDH23, CDHR5, CDK18, CDK2AP2, CDKN1C, CELF1, CFL1, CHD4, CHID1, CHKA, CHST1, CKAP5, CLCC1, CLCF1, CLP1, CNIH2, COMMD9, CORO1B, COX8A, CPSF7, CPT1A, CREB3L1, CSTPP1

Column: 41598_2024_70235_MOESM1_ESM.pdf-408-CREB3L1
Genes (25): CARNS1, CRY2, CSKMT, CST6, CSTF3, CTNND1, CUTC, CYB561A3, DAGLA, DDB1, DDB2, DDHD1, DEAF1, DEPDC7, DGKZ, DHCR7, DMBT1, DNAJC4, DPF2, DPP3, DRAP1, DRD4, DTX4, POLA2, POLD4

Column: 41598_2024_70235_MOESM1_ESM.pdf-409-DUSP8
Genes (30): CRACR2B, DUSP8, EEF1G, EFEMP2, EHBP1L1, EHD1, EHF, EIF1AX, ELF5, EML3, EPS8L2, ESRRA, EXT2, FADD, FADS1, FADS2, FADS3, FAM111A, FAM111B, FAM180B, FBF1, FBXO3, FEN1, FERMT3, FIBP, FJX1, FKBP2, FLRT1, RCE1, TM7SF2

Column: 41598_2024_70235_MOESM1_ESM.pdf-410-FNBP4
Genes (22): FNBP4, FOSL1, FRMD8, FTH1, GANAB, GANC, GATD1, GPHA2, GPR137, GPR152, GRK2, GSTP1, GTF2IRD1, HARBI1, HIPK3, HNRNPUL2, HRAS, HSD17B12, IGHMBP2, LARGE2, SLC2A10, SLC35C1

Column: 41598_2024_70235_MOESM1_ESM.pdf-411-INCENP
Genes (16): INCENP, INTS5, IRF7, ITGAX, KAT5, KBTBD4, KCNK7, KCNQ1, KDM2A, KLC2, KMT5B, LDLRAD3, LMNTD2, LPXN, MAPK8IP1, RPS6KA4

Column: 41598_2024_70235_MOESM1_ESM.pdf-412-LRC56
Genes (19): CDC42BPG, CSKMT, LRP4, LRP5, LRRN4CL, LSP1, LTBP3, LTO1, LZTS3, MACROD1, MAD1L1, MADD, MAJIN, MAP3K11, MAP4K2, MARK2, MEN1, MOB2, MPEG1

Column: 41598_2024_70235_MOESM1_ESM.pdf-413-MRGRF
Genes (20): APIP, BEX3, DRAP1, MRPL21, MRPL23, MS4A3, MTA2, MTCH2, MUC2, MUC5B, MUC6, MUS81, MYBPC3, MYRF, NAA40, NADK2, NAP1L4, NAT10, NDUFS8, NLRP6

Column: 41598_2024_70235_MOESM1_ESM.pdf-417-O10V1
Genes (22): EIF2AK3, LTO1, OR4D6, OR8J3, OSBP, OSBPL5, OTUB1, OVOL1, P2RX3, P2RY4, PACS1, PACSIN3, PATL1, PC, PCNX3, PDHX, PELI3, PEX16, PEX3, PGA5, PHF21A, SCYL3

Column: 41598_2024_70235_MOESM1_ESM.pdf-418-PHF21A
Genes (26): PHF21A, PHLDA2, PIDD1, PITPNM1, PKN3, PLAAT2, PLCB3, PNPLA2, POLA2, PPP1CA, PPP2R5B, PRDM11, PRDX5, PRG3, PRPF19, PRR33, PRR5L, PTDSS2, PTPMT1, PTPN2, PTPRC, PTPRJ, PYGM, RAB1B, RAD9A, RAP1GAP2

Column: 41598_2024_70235_MOESM1_ESM.pdf-419-RAPSN
Genes (19): LMO2, MRPL16, MRPL21, MRPL23, MRPL49, RASSF7, RBM14, RBM4, RBM4B, RCE1, RCOR2, RELA, RFXANK, RHOD, RIC8A, RIN1, RNASEH2C, RNH1, ROM1

Column: 41598_2024_70235_MOESM1_ESM.pdf-420-POLR2A
Genes (24): POLR2G, RPLP2, RPS6KA4, RTN3, SAC3D1, SART1, SCGB1C1, SCGB2A2, SCYL1, SDHAF2, SEC24D, SERPING1, SF1, SF3B2, SHANK2, SIM2, SIPA1, SIRT3, SLC29A2, SLC39A13, SLC3A2, SLC67A1, SMAD3, SNRPG

Column: 41598_2024_70235_MOESM1_ESM.pdf-421-SMARCD2
Genes (21): CARS1, CNOT12, IGHMBP2, SART1, SNX15, SNX32, SOCS3, SPI1, SPINDOC, SSH3, SSRP1, STIP1, STX3, STX5, SYT7, SYVN1, TAF6L, TCIRG1, TCN1, TUT1, ZNRD2

Column: 41598_2024_70235_MOESM1_ESM.pdf-422-TCP11L1
Genes (21): CATSPERH, CNOT12, TCP11L1, THRB, TIGD3, TIMM10, TKFC, TMEM109, TMEM132A, TMEM134, TMEM138, TMEM216, TMEM223, TMEM80, TMX2, TNS4, TPCN2, TRAF6, TRIM44, TRPM5, TRPT1

Column: 41598_2024_70235_MOESM1_ESM.pdf-423-TSN18
Genes (23): TSPAN11, TSSC4, TTC17, TTC9C, UBE2L6, UBXN1, UNC93B1, UQCC3, USP6NL, VEGFB, VPS37C, VPS51, VWCE, WDR74, YIF1A, YPEL4, ZBTB26, ZBTB3, ZDHHC24, ZDHHC5, ZFHX3, ZFP91, ZFPL1

Column: 41598_2024_70235_MOESM1_ESM.pdf-424-ZFTA
Genes (31): A1BG, AADACL2, ACP4, ACTN1, ACTN4, ADCK1, AKAP13, AKR1D1, AKT1S1, AKT2, ALDH16A1, ALDH1L2, ALKBH6, ANKAR, ANKRD27, ANO2, AP2A1, AP2S1, APOE, ARHGAP33, ARHGEF1, COQ8B, PPP2R1A, PRMT1, SLC1A5, ZMPSTE24, ZNF408, ZNF655, ZNF667, ZNHIT2, ZNRD2

Column: 41598_2024_70235_MOESM1_ESM.pdf-425-ARHGAP35
Genes (24): ARHGEF1, ATF5, ATP1A3, ATP4A, AURKC, AVEN, AXL, B3GNT5, B3GNT8, B4GALT3, B9D2, BAX, BBC3, BCAM, BCAT2, BCL2L12, BICRA, BLCAP, BLOC1S3, BLVRB, BRSK1, DDX39B, DMAC1, GRAMD1A

Column: 41598_2024_70235_MOESM1_ESM.pdf-426-C19ORF47
Genes (24): ACTMAP, C5AR1, C5AR2, CA11, CADM4, CALM3, CAPNS1, CCDC106, CCDC61, CCDC9, CCDC97, CCER2, CCL22, CCNE1, CCNP, CD37, CDS1, CEACAM1, CEACAM16, CEACAM19, CEACAM21, CEBPA, CEBPG, ZBED11

Column: 41598_2024_70235_MOESM1_ESM.pdf-427-CEBPG
Genes (25): ACTMAP, CAPNS1, CATSPERG, CENPB, CEP89, CHMP2A, CIC, CLASRP, CLDN2, CLDND2, CLEC11A, CLIP3, CLPTM1, CNFN, CNOT3, COL6A5, COQ8B, COX6B1, COX7A1, CPT1C, CTU1, CYBRD1, CYP2S1, CYTH2, SLC7A3

Column: 41598_2024_70235_MOESM1_ESM.pdf-428-CYP2C9
Genes (20): CYTH2, DACT3, DBP, DCUN1D5, DEDD2, DHDH, DHX34, DKKL1, DLL3, DMKN, DMPK, DMWD, DNAAF3, DPF1, DPY19L3, DYRK1B, HSD17B14, LIG1, POLD1, QDPR

Column: 41598_2024_70235_MOESM1_ESM.pdf-429-EARS2
Genes (27): ECH1, EEF2, EEIG1, EGLN2, EHD2, EID2, EIF3K, ELSPBP1, EMC10, EML2, EMP3, EPB41, EPN1, EPS8L1, ERCC1, ERCC2, ERF, ERFL, ERICH4, ETFB, ETHE1, ETV2, EXOSC5, FAAP24, FAM193B, FAM227A, KDELR1

Column: 41598_2024_70235_MOESM1_ESM.pdf-430-GARIN5A
Genes (24): FAAP24, FBXO17, FBXO46, FCGBP, FCGRT, FIZ1, FKRP, FLT3LG, FLVCR2, FOSB, FOXA3, FOXN4, FPR2, FUT1, FUT2, FUZ, FXYD3, FXYD5, GALNT7, GAPDHS, GEMIN7, GGN, GJB4, GPATCH1
